Paper: PMC11957314
Source: Rummagene, which extracts columns of genes from supplementary tables. Genes are given as human symbols even where the study used another organism, and not in the table's order.

Column: pone.0320040.s002.pdf-1-Gene_symbol
Genes (7): ADGRF1, ATP6V1D, MED4, MST1R, OVOL2, PCSK9, RXRA
